Paper: PMC12510885
Source: Rummagene, which extracts columns of genes from supplementary tables. Genes are given as human symbols even where the study used another organism, and not in the table's order.

Column: 41592_2025_2824_MOESM10_ESM.xlsx-Supplementary_Table_2-Supplementary_Table_2_Definitions_of_all_protein_abbreviations
Genes (30): BRAF, CAT, CD274, CD3E, CD4, CD8A, FOXP3, FUT4, GZMB, HAVCR2, HNF1A, IRF1, ITGAE, LAG3, MITF, MRC1, MX1, NF1, NGFR, NRAS, PCNA, PDPN, PECAM1, PMEL, PRAME, S100A1, S100B, SOX10, SOX9, VIM

Column: 41592_2025_2824_MOESM10_ESM.xlsx-Supplementary_Table_2-Unnamed_1
Genes (48): ACTA2, ACTB, BANF1, BRAF, CAT, CCND1, CD274, CD3E, CD4, CD8A, CDH1, CTNNB1, FOXP3, GZMB, H2AX, HAVCR2, HNF1A, IFNG, IRF1, ITGAE, ITGAM, ITGAX, LAG3, LYZ, MITF, MRC1, MS4A1, MX1, NF1, NFKB1, NGFR, NRAS, PCNA, PDCD1, PDPN, PECAM1, PMEL, PRAME, PTPRC, S100A1, S100B, SOX10, SOX9, STAT1, TP53, TUBB, VCL, VIM

Column: 41592_2025_2824_MOESM10_ESM.xlsx-Supplementary_Table_2-Unnamed_2
Genes (40): ACTA2, ACTB, BRAF, CAT, CCND1, CD274, CD3D, CD4, CD8A, CDH1, COX4I1, CTNNB1, FOXP3, GZMB, H2AX, HAVCR2, IFNG, ITGAE, ITGAX, LAG3, LYZ, MITF, MKI67, MX1, NF1, NF2, NGFR, NRAS, PCNA, PDCD1, PECAM1, PMEL, PRAME, RELA, S100B, SOX10, SOX9, STAT1, TP53, VIM

Column: 41592_2025_2824_MOESM10_ESM.xlsx-Supplementary_Table_7-Unnamed_3
Genes (16): BANF1, DCX, EGFR, HOPX, IFITM1, INSM1, IRF3, MX1, NDRG1, OLIG2, PECAM1, SOX10, SOX2, SOX9, TMEM119, TREX1
